Paper: PMC8202188
Gene lists read by software from the paper's tables and supplementary files (Rummagene). Names were converted to human gene symbols, whatever the organism studied; row order is not kept.

Column: mmc5.xlsx-Mutaiton_enrichment-Gene
Caption: Supplementary data 5
Genes (82): BCL2 TNK2 RUNX1T1 NF1 TCF3 CD79A ITGA10 PDGFRB ARID1A PIK3CD CEBPA ACVR2A HRAS SOCS1 SOX11 TP53 CREBBP TAF1L DST DOT1L PTPRT FOXL2 NOTCH1 NOTCH2 PIK3CA KMT2D GNA11 ERBB2 CDK12 SMAD4 KMT2A NFKB2 TNFRSF14 FLT1 STK11 BRAF AKT1 KRAS FLT4 SMARCA4 MEN1 GATA2 AR JUN FAT1 NKX2-1 NTRK1 FGFR3 MAP3K1 DICER1 JAK2 JAK3 BCL11B MSH6 TRRAP APC CIC IGF2R PALB2 UBR5 ITGB2 ATM SPEN TSC1 BCORL1 BLM FGFR1 TSC2 SOX10 PKHD1 CUX1 CCND1 AMER1 CTNNA2 MET BRCA2 RNF43 FBXW7 MN1 BCL9 GRIN2A TCF7L2
